Gene lists read by software from the paper's tables and supplementary files (Rummagene). Names were converted to human gene symbols, whatever the organism studied; row order is not kept.

Genes (7): KRAS BRAF VEGFA EGFR ROS1 ALK MET
Column: 262_2024_3858_MOESM1_ESM.docx-3-Targeted_therapy

Paper: PMC11568091
